Paper: PMC7356645
Source: Rummagene, which extracts columns of genes from supplementary tables. Genes are given as human symbols even where the study used another organism, and not in the table's order.

Column: jcm-09-01807.nxml--Epithelium
Caption: confirmed previously reported higher numbers of neutrophils and CD8+ cells in severe/very severe COPD (**Table 3**)  Immunohistochemical quantification of inflammatory cells, innate immune molecules, and cytokines related to viral response in bronchial biopsiesTLR3TLR7TLR8TLR9TICAM (TRIF)IRF3Phospho-IRF3IRF7Phospho-IRF7DDX58 (RIG1)MDA5DHX58 (LGP2)MAVSSTING (TMEM173)DAI (ZBP1)FOXA3IFNαIFNβLamina Propria (cells/mm2)CD4CD8CD68Neutrophil Elastase
Genes (12): TLR9, FOXA3, TLR7, MAVS, IRF7, CD4, TLR3, CD8A, TLR8, IRF3, IFIH1, CD68
